Source: Rummagene, which extracts columns of genes from supplementary tables. Genes are given as human symbols even where the study used another organism, and not in the table's order.

Genes (156): STAT3, SMARCB1, SP1, IRF1, HNF4A, ATF2, TBP, PBX3, PML, JUND, PHF8, GATA2, RAD21, RCOR1, KDM5A, SIX5, FOSL2, MBD4, RXRA, PAX5, POU5F1, SPI1, TRIM28, SIN3A, USF2, MTA3, MXI1, ZNF143, BRCA1, HSF1, ELK1, ZNF263, HDAC2, STAT1, TAF7, PPARGC1A, IRF3, NR2C2, HMGN3, RELA, SREBF1, E2F4, FOXM1, ETS1, CTCFL, SRF, BRF2, TFAP2A, ZEB1, REST, E2F1, ESR1, FOSL1, SETDB1, MAX, FOS, MYBL2, MEF2A, CHD2, BACH1, USF1, MEF2C, MYC, ELK4, MAZ, TBL1XR1, HDAC6, BRF1, NFE2, MAFK, RFX5, HDAC1, TAL1, YY1, RBBP5, BATF, CTCF, NR2F2, SMARCA4, SMARCC1, BHLHE40, GATA3, JUNB, POLR3A, CBX3, ATF1, ZNF217, ATF3, ARID3A, TAF1, EBF1, PRDM1, HNF4G, CEBPD, GTF2F1, ZBTB33, SMC3, BCLAF1, NR3C1, CCNT2, BCL3, EGR1, CEBPB, TEAD4, E2F6, TCF3, THAP1, ELF1, SP2, STAT2, ZNF274, NFATC1, UBTF, JUN, NELFE, TCF7L2, SIRT6, FOXA2, TCF12, GTF3C2, IKZF1, MAFF, CTBP2, FOXP2, FOXA1, POU2F2, CREB1, STAT5A, ZZZ3, HDAC8, GABPA, ZKSCAN1, NFIC, SUZ12, WRNIP1, CHD1, NFYB, KDM5B, NRF1, RUNX3, ESRRA, SP4, IRF4, GTF2B, GATA1, TFAP2C, BCL11A, NFYA, EZH2, NANOG, ZBTB7A, SMARCC2, SUPT20H, SAP30, EP300, BDP1
Column: rsob190150supp11.xlsx-Protein-binding-and-GEP-Regulatory-protein; rsob190150supp11.xlsx-Summary-Regulatory-protein
Caption: Table S10

Paper: PMC6936262
